Paper: PMC13744278
Gene lists read by software from the paper's tables and supplementary files (Rummagene). Names were converted to human gene symbols, whatever the organism studied; row order is not kept.

Column: mmc2.docx-1-Gene
Genes (16): PCK1, PLA2G4F, ALDH1L2, IGFBP3, INSIG1, NR4A2, ACSL5, NR4A3, HMGCL, NR4A1, CLPS, LPIN2, PEX5L, CUBN, IGFBP1, B4GALT5
